Paper: PMC2647108
Source: Rummagene, which extracts columns of genes from supplementary tables. Genes are given as human symbols even where the study used another organism, and not in the table's order.

Column: gap005.nxml--Gene
Caption: genes, plus ‘negative control’ transcripts that did not change in expression between groups. Table **IV**  Real-time PCR validation of select differentially expressed genesNot RegulatedCASP2ESR2PGRLH RegulatedIL1RNLH and Progestin RegulatedCRHBPLOC693394SFRP4SC4MOLStARLH and Other Steroid RegulatedCATInhibin BAPRLRVEGFCCL3MHC1MMP19MMP9PGRMC1
Genes (17): SFRP4, CASP2, MSMO1, PRLR, CCL3, PGRMC1, ADAMTS5, ESR2, CAT, AR, PGR, MMP9, VEGFA, INHBA, ARNT2, CRHBP, IL1RN

Column: gap005.nxml--Unnamed_0
Genes (14): MMP19, MSMO1, PRLR, PGR, VEGFA, MMP9, PGRMC1, CCL3, SFRP4, IL1RN, CASP2, CRHBP, CAT, ESR2
